Gene lists read by software from the paper's tables and supplementary files (Rummagene). Names were converted to human gene symbols, whatever the organism studied; row order is not kept.

Genes (71): PPP1R13L, HROB, CRTC2, KMT2C, KRT18, TOX4, TET2, MCRIP2, ARID1A, BPTF, SF3A1, BCL11B, MED12, ARHGAP32, CHTF8, SLC30A6, ZMIZ2, ARVCF, WDR33, SMARCC1, SRCAP, KCNAB2, XRN2, TNIP1, SF3B2, C6orf132, SRRM2, FBRS, KMT2D, RBM33, TRIM33, ELAVL1, PPP1R10, CTBP2, RCOR3, TAF4, GPS2, PABPC1, ZNF703, PDLIM7, SSBP3, ADRA1B, RBM27, CCSER2, EIF4E2, AIMP2, BCL9L, RFX5, RPRD2, MISP, ARID1B, TRIM24, PATL1, MAML3, YLPM1, CHD7, HLTF, NCOA3, RCOR2, TULP4, HCFC1, WIPF1, ATN1, POLR1G, KANK2, RPIA, ADAR, KRT19, PCF11, NCOA6, MIA3
Column: ncomms15571-s4.xlsx-192-spot_sequences-Protein_name
Caption: Supplementary Data 3Peptide array sequences and autoradiography results

Genes (40): GGA1, ATXN2L, MIA2, GPS2, RAD9A, PRRC2A, PRR3, ARID1B, RFX5, HOXA9, GATAD2A, KMT2C, PCF11, TET2, YLPM1, TCEAL1, PPP1R10, BSN, RAF1, MRE11, SF3B2, TAF6L, E2F1, CSTF2, FUS, WDR33, GATA2, ARHGAP32, SCAF8, AR, SSBP2, EGFR, PFKFB3, RBM47, SSBP3, SON, DIDO1, ARID1A, MCRIP2, MED12
Column: ncomms15571-s4.xlsx-96-spot_sequences-Unnamed_2
Caption: Supplementary Data 3Peptide array sequences and autoradiography results

Paper: PMC5458078
